Paper: PMC12029460
Gene lists read by software from the paper's tables and supplementary files (Rummagene). Names were converted to human gene symbols, whatever the organism studied; row order is not kept.

Column: molecules-30-01825.nxml-Table_2-Numbers_1; molecules-30-01825.nxml-Table_3-Numbers_1
Genes (10): RPS13 RPS15 RPS16 RPS17 RPS18 RPS19 RPS20 RPS21 RPS23 RPS24
